Paper: PMC12789011
Source: Rummagene, which extracts columns of genes from supplementary tables. Genes are given as human symbols even where the study used another organism, and not in the table's order.

Column: 41375_2025_2795_MOESM9_ESM.xlsx-Foglio1-Table_S1_Genomic_regions_targeted_by_the_sequencing_panel
Genes (9): CXCR4, KMT2D, TP53, ATM, CCND1, TRAF2, NOTCH1, NSD2, BIRC3
